Source: Rummagene, which extracts columns of genes from supplementary tables. Genes are given as human symbols even where the study used another organism, and not in the table's order.

Genes (92): HBP1, TBC1D13, SRGAP2, TTYH3, RMND5A, CPNE3, CCR6, TGIF2-RAB5IF, COL12A1, FSTL1, MARF1, KAT6A, SYT11, RAB5IF, IFI30, DAZAP2, CCDC117, YPEL5, LLGL1, MVB12B, TLE3, MAPKAPK2, ABCA2, ONECUT2, DPYSL3, LSM7, IAH1, BOP1, DHRS2, PCK1, GPSM1, CHAC1, H2BC21, PZP, PLA2G12B, RNF44, TRIB3, HSPE1, MUC13, CTDSP2, DDIT3, PDK2, SMAD9, BOK, H1-10, POTEF, TXNRD1, PRRC2B, MYH4, FERMT1, INHBE, NR2F2, SERPING1, IL17RB, CREB3L3, SPP1, ALDH5A1, BPNT2, LIPG, NDRG4, STC2, SESN2, GCNT3, SATB1, STBD1, CALCOCO1, NOP16, RBPJ, DDIT4, EPHX1, IGFBP3, CA2, AKR1B10, ZMAT3, SKI, SAMD11, ZFAND2A, DMTN, VAMP3, DAPK1, TDO2, MFAP3, HK1, SOX4, MIDN, ZNF189, AMIGO2, IGDCC3, SULT2A1, HS6ST1, MAP3K3, HK2
Column: Table_2.XLSX-Sheet1-Tab_S2_Differentially_expressed_genes_between_Huh7_cells_overexpressing_PCK1_and_GFP_control_identified_using_RNA_sequencing
Caption: a critical antioxidant enzyme, was remarkably downregulated (P < 0.05, Figure 2A and Table **S2**)  Click here for additional data file

Paper: PMC6304441
